Paper: PMC12540211
Gene lists read by software from the paper's tables and supplementary files (Rummagene). Names were converted to human gene symbols, whatever the organism studied; row order is not kept.

Column: 12672_2025_3761_MOESM3_ESM.xlsx-Supplementary_Table_2-GENE
Genes (148): IL10RB, VSIR, PVR, HLA-DMB, CCR3, CCL18, CCL16, CCL27, CCR10, ENTPD1, CXCL10, KIR2DL1, TNFRSF13C, HLA-DPA1, CXCL2, CXCR2, CXCL1, HHLA2, CD48, CD86, TNFSF14, TNFSF13, CD96, CXCR5, CXCL8, BTNL2, TNFRSF14, CCL26, TNFRSF13B, NECTIN2, CXCR6, KIR2DL3, CCL1, TAP2, TGFB1, CCR9, PDCD1LG2, CD40, CCL8, TNFRSF17, TAP1, CXCL9, CCR5, CXCL16, CCL7, CCL19, CCL25, TNFRSF4, CD274, CCL3, CD80, KLRK1, CXCL12, HLA-DRA, HAVCR2, CCR6, KDR, CCR4, TNFRSF9, XCL1, HLA-C, CCL21, TNFRSF25, STING1, XCR1, CD276, HLA-DQA1, HLA-DRB1, TNFSF18, IL6R, CCL5, CCL24, CCL22, HLA-G, CXCL17, MICB, CCL17, CCL23, LAG3, CCL28, HLA-DOB, CXCR4, CCL20, TAPBP, TNFSF13B, TNFRSF18, TNFRSF8, CX3CR1, CCL11, CCL4, CXCL13, LTA, KLRC1, CD28, HLA-DMA, CCL13, CXCL5, HLA-E, IL10, HLA-DQA2, RAET1E, CXCR3, CXCL11, CXCL3, CD160, B2M, LGALS9, CXCL6, CCL14, HLA-F, TIGIT, CCR1, ULBP1, CSF1R, IDO1, TGFBR1, HLA-B, ICOSLG, CXCR1, TNFSF9, CX3CL1, CCR8, CCL15, IL2RA, IL6, CD70, CTLA4, CCR7, PDCD1, CCR2, ICOS, CXCL14, CD244, XCL2, HLA-A, CD27, HLA-DOA, TNFSF4, CCL2, TNFSF15, TMIGD2, ADORA2A, HLA-DPB1, NT5E, BTLA, CD40LG, HLA-DQB1, VTCN1

Column: 12672_2025_3761_MOESM5_ESM.xlsx-Supplementary_Table_4-GENE
Genes (40): FMR1, TRDMT1, NSUN7, TRMT6, FTO, DNMT3B, IGF2BP1, NOP2, HNRNPC, CBLL1, METTL14, NSUN3, ELAVL1, YTHDF2, NSUN5, YTHDF1, LRPPRC, ZC3H13, DNMT1, HNRNPA2B1, NSUN4, WTAP, TRMT10C, TRMT61B, NSUN2, YTHDF3, ALYREF, ALKBH1, VIRMA, NSUN6, TRMT61A, YTHDC2, ALKBH5, RBM15B, TET2, METTL3, RBM15, ALKBH3, YTHDC1, DNMT3A
